Paper: PMC5720788
Gene lists read by software from the paper's tables and supplementary files (Rummagene). Names were converted to human gene symbols, whatever the organism studied; row order is not kept.

Column: pone.0189223.s011.docx-0-Gene_symbol
Caption: not included in our input list of DEGs for the integrative analysis, as per **S4 Table**  List of DEGs and the mean log2(FC). FC = fold change.(DOCX)  Click here for additional data file
Genes (63): DHRS13 NCR3LG1 GGT1 IGFBP1 IER2 MGME1 OAS1 SLC7A2 KLF6 SOCS2 CSRNP1 CASP4 IER3 MTUS1 IVNS1ABP PIM3 IGFBP2 GADD45B CALCA ZFP36 MATK GDF15 VSNL1 KLF4 ZFAND5 SIPA1L2 ENO3 BTN3A2 HAL TM7SF2 LGI1 ASCL2 ATP6V0E2 RASD1 IFIT3 TGM2 ANKRD29 UNC93A AJUBA UPP1 CCL20 PEMT GINS2 PHLDA1 CES3 NAMPT MVK CX3CR1 RNLS PKIB INHBE SIK1 RBP5 FOS CCL15 MYC SPSB1 ZNF385B NFIL3 SLC26A1 CCN1 SLC25A20 RAB27A

Column: pone.0189223.s011.docx-0-Gene_symbol_1
Caption: not included in our input list of DEGs for the integrative analysis, as per **S4 Table**  List of DEGs and the mean log2(FC). FC = fold change.(DOCX)  Click here for additional data file
Genes (62): GUCY1A1 ERBB2 IFI44 BTG2 SMO GNL3 ORAI3 ELF3 GLYAT NUCB2 RHOB DIO1 CCL5 ETNK1 ROM1 BTN3A3 THBS1 ELOVL6 ZC3H12A FZR1 BCL3 ARMC6 AMER1 INF2 PRRX1 ANKRD55 MOGAT2 RAB37 DUSP10 EEF1E1 DAO MT1A CDKN1A HTR2B SLC22A7 HTRA1 GRHL1 GRAMD1C SOCS1 TADA1 SLC19A1 DSG1 ATF3 MPLKIP STAP2 LRRC31 PLIN1 ETS2 TMEM98 SEC14L2 COQ10A EHMT2 DET1 RPRD1B NAPEPLD MEP1B HDHD3 EBLN2 C19orf12 NHLRC1 RAC1 CNTNAP2

Column: pone.0189223.s011.docx-0-Gene_symbol_2
Caption: not included in our input list of DEGs for the integrative analysis, as per **S4 Table**  List of DEGs and the mean log2(FC). FC = fold change.(DOCX)  Click here for additional data file
Genes (61): PRAP1 HFE MOGAT3 GCK ALDH3B1 GJB1 CRYAA DNASE2 CTSG UPF3B CD160 ZNF616 PLD1 FCAMR FBLN7 PTGS1 CYP7A1 FNDC5 SUOX FAABTP B4GAT1 LTB GPD1 NUDT6 GZMH APOL3 NOL4 QPRT PDE6D ART4 CYP11A1 TCEA2 ACP5 IFIT1 SLC46A3 CES5A THRSP RDH16 RAB26 GOLM1 RGS16 SGCB PDE11A DIPK1B FGFR2 ZGPAT FBXO8 ENHO LSS GFRA1 RTP3 SNORC SEC14L3 CLDN3 MAZ TMEM139 TNFSF10 LYNX1 ANXA13 PYROXD2 IFI27
